Paper: PMC4643030
Source: Rummagene, which extracts columns of genes from supplementary tables. Genes are given as human symbols even where the study used another organism, and not in the table's order.

Column: ppat.1005263.s011.xlsx-S2_Alveolar_Paired_Ttest-Symbol; ppat.1005263.s011.xlsx-S2_Alveolar_Paired_Ttest-Ensembl
Caption: alveolar macrophages and 45 genes were identified to have altered expression (S5 Fig and **S2 Table**)  IFNγ stimulated genes significantly altered in human alveolar macrophages treated with 20 ng/ml of IFNγ as assessed by gene array analysis.ISGs that were assessed further in this study are bolded.(XLSX)  Click here for additional data file
Genes (38): ADGRE3 ANTXR2 APOL1 APOL2 APOL4 BATF2 C1R C1S CD38 CLEC4A DEXI GBP1 GBP4 GBP5 HAPLN3 HLA-DOA IFI35 IFI44L IFIT3 ISG15 JAK2 KCNA3 MX1 OAS2 OAS3 PLAAT4 RTP4 S1PR5 SECTM1 SIGLEC1 STAT2 TLR7 TRIM21 TRIM22 UBASH3B UBE2L6 VAMP5 WARS1

Column: ppat.1005263.s010.xlsx-S1_MDM_Paired_Ttest-Symbol
Caption: at least two-fold increased or decreased expression in IFNγ-treated six-day-M-CSF-matured hMDM (Fig 3A and **S1 Table**)  IFNγ stimulated genes significantly altered in human MDMs treated with 20 ng/ml of IFNγ as assessed by gene array analysis.ISGs that were assessed further in this study are bolded.(XLSX)  Click here for additional data file
Genes (162): AIM2 ANKRD22 APOBEC3B APOBEC3D APOBEC3F APOL1 APOL2 APOL3 APOL4 APOL6 ASCL2 B4GALT5 BATF2 BTN3A1 BTN3A2 BTN3A3 C1R C1RL C1S C21orf91 C5orf15 CALCOCO2 CASP1 CASP4 CCL18 CCL7 CCL8 CD163 CD274 CD38 CD40 CD80 CFB CGAS CXCL10 CXCL11 CXCL9 DDX60 DTX3L DYNLT1 EPSTI1 ERAP2 FABP3 FBXO6 FGL2 GAL3ST4 GBP1 GBP3 GBP4 GBP5 GCH1 GIMAP4 GIMAP7 GK GK3 GPBAR1 GPR84 GRIN3A H2AC18 HAPLN3 HERC5 HLA-DOA IDO1 IFI27 IFI35 IFI44L IFIH1 IFIT1 IFIT2 IFIT3 IFIT5 IL15 IL15RA IL18BP IL3RA IRF1 IRF9 ITGB7 JAK2 KREMEN1 LAP3 LGI2 LIMK2 LMNB1 LONRF1 LPCAT2 MCOLN2 MCUB MERTK MMD MS4A4A MX1 NAMPT NCF1 NLRC5 NMI NUB1 OAS1 OAS2 OAS3 OLFML2B OPTN P2RX7 P2RY14 PARP9 PDCD1LG2 PID1 PIM1 PLAAT4 PMP22 POLB PPA1 PSMB10 PSMB9 PSME1 PSTPIP2 RAPGEF2 RBP7 RFX5 RHOBTB3 RIGI RNF144B RNF19B RNF213 RSAD2 RTP4 SAMD9L SECTM1 SELL SLAMF7 SLC31A2 SP110 SP140 SPARC STAT1 STAT2 STMN1 STOM STX11 SUCNR1 TAGAP TAP1 TAP2 TBXAS1 TIFA TMEM109 TMEM144 TNF TNFSF10 TNFSF13B TRAFD1 TRIM21 TRIM22 TYMP UBD UBE2L6 VAMP5 VRK2 WARS1 XAF1 XRN1 ZNFX1

Column: ppat.1005263.s010.xlsx-S1_MDM_Paired_Ttest-Ensembl
Genes (160): AIM2 ANKRD22 APOBEC3B APOBEC3D APOBEC3F APOL1 APOL2 APOL3 APOL4 APOL6 ASCL2 B4GALT5 BATF2 BTN3A1 BTN3A2 BTN3A3 C1R C1RL C1S C21orf91 C5orf15 CALCOCO2 CASP1 CASP4 CCL7 CCL8 CD163 CD274 CD38 CD40 CD80 CFB CGAS CXCL10 CXCL11 CXCL9 DDX60 DTX3L DYNLT1 EPSTI1 ERAP2 FABP3 FBXO6 FGL2 GAL3ST4 GBP1 GBP3 GBP4 GBP5 GCH1 GIMAP4 GIMAP7 GK GK3 GPBAR1 GPR84 GRIN3A HAPLN3 HERC5 HLA-DOA IDO1 IFI27 IFI35 IFI44L IFIH1 IFIT1 IFIT2 IFIT3 IFIT5 IL15 IL15RA IL18BP IL3RA IRF1 IRF9 ITGB7 JAK2 KREMEN1 LAP3 LGI2 LIMK2 LMNB1 LONRF1 LPCAT2 MCOLN2 MCUB MERTK MMD MS4A4A MX1 NAMPT NCF1 NLRC5 NMI NUB1 OAS1 OAS2 OAS3 OLFML2B OPTN P2RX7 P2RY14 PARP9 PDCD1LG2 PID1 PIM1 PLAAT4 PMP22 POLB PPA1 PSMB10 PSMB9 PSME1 PSTPIP2 RAPGEF2 RBP7 RFX5 RHOBTB3 RIGI RNF144B RNF19B RNF213 RSAD2 RTP4 SAMD9L SECTM1 SELL SLAMF7 SLC31A2 SP110 SP140 SPARC STAT1 STAT2 STMN1 STOM STX11 SUCNR1 TAGAP TAP1 TAP2 TBXAS1 TIFA TMEM109 TMEM144 TNF TNFSF10 TNFSF13B TRAFD1 TRIM21 TRIM22 TYMP UBD UBE2L6 VAMP5 VRK2 WARS1 XAF1 XRN1 ZNFX1
